Source: Rummagene, which extracts columns of genes from supplementary tables. Genes are given as human symbols even where the study used another organism, and not in the table's order.

Genes (18): TAS2R10, TAS2R13, TAS2R14, TAS2R16, TAS2R19, TAS2R20, TAS2R3, TAS2R30, TAS2R31, TAS2R39, TAS2R4, TAS2R42, TAS2R43, TAS2R45, TAS2R46, TAS2R5, TAS2R50, TAS2R9
Column: fphys-11-00431.nxml--Unnamed_0
Caption: vast majority are non-synonyms mutations that encode amino acid substitutions (Kim et al., 2005). **Table 2**  List of polymorphisms in human cardiac-expressed TAS2Rs (penetrance > 1% in the population) sourced from UCSC Genome Browser and NCBI SNP databasesT2R3T2R4T2R5T2R9T2R10T2R13T2R14T2R16T2R19T2R20T2R30T2R31T2R39T2R42T2R43T2R45T2R46T2R50

Paper: PMC7225360
